Paper: PMC8700916
Gene lists read by software from the paper's tables and supplementary files (Rummagene). Names were converted to human gene symbols, whatever the organism studied; row order is not kept.

Column: genes-12-01872.nxml--Genes
Caption: Moreover, 11 features have been reported to be associated with lung cancer progress before. **Table 3**  The top 10 features related to LUADYTHDF2DSG2XAF1CAPN1LINC00665PRKG1BCANSHC1NAV3BCL7B
Genes (9): BCAN, BCL7B, CAPN1, DSG2, NAV3, PRKG1, SHC1, XAF1, YTHDF2
